Paper: PMC11054109
Source: Rummagene, which extracts columns of genes from supplementary tables. Genes are given as human symbols even where the study used another organism, and not in the table's order.

Column: pharmaceutics-16-00487.nxml-Table_3-Gene
Genes (5): STAT6 CYP2C18 CYP3A5 ATP4A ABCB1
